Paper: PMC11106894
Gene lists read by software from the paper's tables and supplementary files (Rummagene). Names were converted to human gene symbols, whatever the organism studied; row order is not kept.

Column: 13071_2024_Article_6314.nxml-Table_1-Gene
Genes (8): GAPDH RNASE3 IL4 EPO IL10 CCR3 IL5 CCL11
